Gene lists read by software from the paper's tables and supplementary files (Rummagene). Names were converted to human gene symbols, whatever the organism studied; row order is not kept.

Genes (6): GHSR, MC4R, NPY, POMC, TRH, TRHR
Column: v1.xml-Table_1-Genes

Paper: PMC3722260
